Paper: PMC3666049
Gene lists read by software from the paper's tables and supplementary files (Rummagene). Names were converted to human gene symbols, whatever the organism studied; row order is not kept.

Column: ijms-08-00103.nxml--Unnamed_0
Caption: for all pairs of atoms in the molecule have been calculated and reported in **Table 1**  Matrix for differences in MSDA’s ( mean square displacements of atoms) [Values listed are104 MSDA's for column atom minus that for row atom, underlined values correspond to chemical bonds]C1C2C3C4C5C6NO1O2
Genes (5): C6 C4A C2 C3 C5
